Gene lists read by software from the paper's tables and supplementary files (Rummagene). Names were converted to human gene symbols, whatever the organism studied; row order is not kept.

Genes (9): CASP3, ESR1, MTOR, NFE2L2, RELA, SRC, STAT3, TNF, TP53
Column: 41598_2025_Article_91278.nxml-Table_1-Receptor

Genes (11): CASP3, ESR1, FN1, GAPDH, MTOR, NFE2L2, RELA, SRC, STAT3, TNF, TP53
Column: 41598_2025_Article_91278.nxml-Table_2-GENE

Paper: PMC11868513
